Paper: PMC6236273
Source: Rummagene, which extracts columns of genes from supplementary tables. Genes are given as human symbols even where the study used another organism, and not in the table's order.

Column: mmr-18-06-4904.nxml--Gene_refGene
Caption: III:2, III:3 and II:3 were analyzed. A total of 50 nonsynonymous variants were identified (**Table I**)  A total of 50 nonsynonymous variants in the pedigreePLEKHM2EPHB2XIRP2ABCB11CYBRD1CHRNA1PRKRATTNRAPH1TRPM8RBM44FBLN2DLEC1BSNCCDC66AFMCASP8AP2MLLT4PDCD2NOXA1CCSER2MRGPREART1NUP98TRIM21ACCSLGLYATL2ROM1MRGPRDARHGEF17ALG8HEPHL1DZIP1CILPAPOBRCD19ANKFY1ENO3MYH8B9D1CEP131FASNMYOM1DEFB125TAF4LAMA5MIR1-1HGDONSONBRWD1
Genes (48): FBLN2, RBM44, ANKFY1, LAMA5, PRKRA, DONSON, APOBR, TTN, CHRNA1, BSN, CILP, CCDC66, GLYATL2, PLEKHM2, MRGPRE, ENO3, AFDN, TRPM8, ABCB11, MRGPRD, ART1, AFM, CASP8AP2, DEFB125, CEP131, EPHB2, DLEC1, RAPH1, CCSER2, TAF4, DZIP1, NUP98, ARHGEF17, ACCSL, XIRP2, CD19, MYOM1, BRWD1, FASN, B9D1, ALG8, ROM1, TRIM21, HEPHL1, CYBRD1, MYH8, NOXA1, PDCD2
